Source: Rummagene, which extracts columns of genes from supplementary tables. Genes are given as human symbols even where the study used another organism, and not in the table's order.

Genes (44): RUVBL1 TCP1 CCT6A RPL34 ACADL EIF3L PHB2 ZC3H3 ACAA2 ANXA2 TM9SF2 CHD4 ABCC3 CCT8 ZDHHC6 PSMC5 EIF2B2 PAK2 GRB2 CAP1 PGAM1 AK2 HSP90B1 LCMT1 PDHA1 RPS12 CCDC122 PDIA3 EIF4H SERBP1 VIM TPT1 UBE2K RAD21 ATP5MC3 DLD GAA TPI1 HSPA5 PIGQ NLE1 RPLP0 PSMD9 OS9
Column: mmc1.xlsx-Table_S4-GeneID

Paper: PMC8261548
